Paper: PMC8048381
Gene lists read by software from the paper's tables and supplementary files (Rummagene). Names were converted to human gene symbols, whatever the organism studied; row order is not kept.

Column: res-128-1156-s012.xlsx-Online_Table_V-Unnamed_4
Genes (970): WDCP VASP PAF1 ARFGAP3 CISD1 PMM1 H2BC12 YWHAB SNIP1 RBM7 METTL26 SLC25A11 SLC25A6 PA2G4 SURF4 DCUN1D1 MED4 AAK1 MRPS33 SF1 RPA1 GKAP1 ATP5ME NAA15 AGTPBP1 SUPT16H NOAZFP DDX50 HMGB2 MKRN2 RIOK2 RPS21 CHPT1 METTL13 INF2 UBE2M DPYSL3 CCT5 CAPZA2 MAD1L1 ERGIC3 EIF3J POLDIP3 GNG10 JPT2 PICALM WASL ABCD3 SCLY SMN1 MAP4K3 PSMC5 MAGED2 MIF PGK1 DIAPH1 FUBP1 LUZP1 DCP1B EHD1 THEMIS2 SNRPA1 EIF4H MKLN1 ITM2C DCTPP1 CRABP2 MAPRE1 SLC18B1 SND1 TSG101 ACBD3 RSU1 SON CEP43 CCT7 SSRP1 CMIP CHRAC1 H2AZ1 H2BC17 PLS1 PSMC3 SF3B3 RBPMS RPS6 MAGOH LIN28A DDX23 GEMIN7 LYPLAL1 CRK SRRM2 NAPA RPL15 NAP1L1 ZNF143 HNRNPA3 ARPC3 OTUB1 ILKAP MCRIP2 G6PD DCTD NANS XPOT ADISSP CLPTM1 FAM177A1 PFKL H2BC14 TBCC EMC3 SNAPIN FAM120C PPP3CA SEC23B DCAF15 ANKHD1 ABCF3 HEATR6 FARSA UBR7 PGP POLE4 CHMP1B GMPPA PEX19 NUP155 ESF1 STMN1 CREBBP NCBP2 MYO5A XPNPEP1 KLC4 IGBP1 COX6C ZGPAT KPNA5 BRK1 ALDOC PPP1CA TMEM245 TMSB10 DNAJA1 GET3 PES1 TOMM70 PPP1CC BCL10 TAGLN UBR2 ENSA THOC5 DAZAP1 WDR73 ZC3H14 POU3F1 C2CD5 RCOR1 ABI1 AP3D1 PTGES3 TMSB15A GPKOW SAFB EMD ANKRD54 DNAJA2 SLC38A2 CHTF8 FKBP1A PPP2R5E PPP1R14B PSMD6 RPS10 TKT RBM42 ACBD7 DZIP3 TSR2 GNG5 GTF2A1 EEF2K SEC14L1 RHPN2 SEC61G LSM5 MTHFD1 EPHX3 RABEPK PPP2R1B GMNN NDUFB6 GSS CAD TRIM28 KPNA2 RUVBL2 CHMP2B ELOB EDRF1 EIF1AY AIMP1 KIF21A DDA1 NOP10 PYGB NAGK RPS19 DDAH2 TBCE SSR3 FOXO1 POLR2C AARS1 TMEM208 CCT2 OSBPL8 DYNLRB2 NSDHL MYL12A PUM3 OTUD4 CDC73 RPL11 COPA RPL13A PQBP1 RBM22 BZW1 GLO1 NOP14 GSTZ1 WDR3 RPL27 GSTP1 CHMP4B RABL6 TMEM256 RUVBL1 FAM50A PSRC1 SNRPD2 ZNHIT1 RASA2 COA3 RWDD1 PPP4C ARAP1 TDP2 PSMG1 PTMS VMA12 PPCS PAICS ATAD3A COPS3 THOC1 PSMB2 WDR1 STX17 EMC4 SLC3A2 AK2 TFB1M ATIC DCPS RALY GNG12 CENPS PAXX KPNA4 TMX2 CALM1 HIF1AN H1-4 MTMR9 SNRPC CPSF3 TOM1 SIRT1 SNX3 SLC25A13 CRYGD SS18 CLIC1 B3GNT7 ANXA6 EIF2A NHERF1 CTNND1 AAR2 ANP32E NDUFA12 PSMD4 RFC4 ZNF888 LSM3 UBE2F RPS15 SPDL1 GPRASP3 POLR1G SCRN1 MFAP1 KLHDC4 GIGYF2 RPL18A PSMC4 PYGL RBMX2 HCFC1 MCM5 PRMT5 RPL21 MED11 LMNB1 MTHFS KDM3B EEF2 ZMAT2 TMEM254 ZNF277 HTATSF1 SNX4 CHAMP1 ACAT2 SSBP3 TMEM214 SEC11A RBX1 CDO1 LEMD3 RIMOC1 SERPINB9 PAK2 CDKN2AIP SNRNP70 DENND4C POLR1C PTBP1 STXBP6 SEC22B BICD2 SLC6A15 LMO4 LIMK2 TAF8 YIPF6 UNC119B WDR82 RBM33 ENAH UQCRB MAP4K4 PAFAH1B3 CSNK1G3 DDX42 LMCD1 KGD4 TCEAL5 PKN1 PEPD HNRNPH2 NEFM MAGOHB IQCB1 HNRNPH1 AHSA1 UBA3 TSTD1 PGM2 CCDC124 TBC1D22B DAD1 DNAL1 ILK RNF5 MAP1LC3B2 XTBD1 SPCS2 CBX3 ARLN ATP6V1G1 YWHAZ RAB6C USP15 EIF4A3 EXOSC9 NEDD4L WDR5 GLRX3 EIF4A2 SEC31A FADS1 SMARCA4 DNAJB12 UBXN4 CTNNBL1 BABAM2 HNRNPA1 EEF1AKMT2 RSL1D1 SLTM TPM1 RAB6A LENG8 PCNP EXOG NUDT10 ABHD16A RIOX1 MAPK3 CNDP2 SMARCC1 KPNA6 NDUFB10 RABAC1 DNAJB1 H2BC13 GPN1 RCOR2 SMAD1 THUMPD1 BCAS2 PLEKHO2 GCLC DRG2 MAPRE2 NOL6 FTH1 EPS15 WDR6 CCDC43 CNBP NUDT16L1 PSMD11 SRP14 CETN2 ARL6IP5 EPS15L1 DPCD PDLIM5 NUBP2 CYBC1 UBXN1 SCAF4 THOC3 TYMS TELO2 TIMM8B IDH1 BPGM STUB1 ZCCHC3 RPL7A LSM7 GNAS ENY2 ACOT13 NUP133 ACO1 YTHDF2 RPP38 CUL3 GET4 PPP6C DUSP23 GAPDH PSMD5 CACYBP HMOX2 ARPC2 PRKCA HMGB3 GTF2E1 BAK1 ANKRD40 NPM3 ROMO1 U2SURP STX7 GPATCH4 BIN1 HNRNPA2B1 DIS3 PREP EIF3B RNPS1 RRS1 RNASEH2A SKIC3 UBA52 MAP2K6 SF3B4 DIMT1 YTHDF1 EXOSC3 ARPC5 ACTG1 IRF2BP2 PPIA ARFGAP2 DNAJB6 PHF6 GTF3C5 WARS1 JMJD7 HNRNPU TCP1 DRG1 COX20 EXOSC4 LSM12 SAE1 TMPO RPP14 SBDS MATR3 SEC23A LTA4H SNTB1 DFFA MTREX HMMR PNKP SF3A3 NUP214 FLNB MAP2K7 VDAC1 VAMP8 ATG5 MND1 SFT2D2 AP2A2 FABP5 POLR2I ALKBH4 SLC18A2 UCHL1 OSTF1 XPO6 PI4K2A MRPL15 SAFB2 DNAJC8 EMG1 RBM4B RPS16 PLK1 EFL1 RPL30 FTSJ3 NHP2 PRP4K RBBP7 HINT1 ZBTB12 RPS24 GNL2 PRDX6 S100A11 GRIPAP1 QDPR QTRT1 CARM1 PUS7 APRT HNRNPC PELP1 RPS27 TOMM22 CRABP1 PSME3IP1 NUDCD1 EIF2B3 DHX9 PDLIM1 PPP2R1A CAMSAP3 ALYREF FKBP4 FADS2 H1-0 METTL2B SRP72 ARID2 NDRG3 DCTN3 TRIM24 FXR1 SIRAL1 CAPN2 OARD1 SELENOK PFDN6 THOC2 DNPEP LIN7C YIPF3 DESI1 TPM2 TSNAX COTL1 TIAL1 CMAS STXBP2 EIF3D PGLS SCFD1 STAT3 GGA3 NOB1 CFL1 REXO4 MCM2 LGALS1 SF3A1 BUD13 RRP15 KARS1 SNX12 DENR ENO2 IPO9 LRRC59 TMA16 SLC2A1 DDI1 COPRS PPWD1 APPL1 VPS4A EIF4G2 EEF1G NMD3 CHTOP DNAJC7 HEATR1 OTUD6B HACL1 EIF2B1 G3BP1 VPS18 H1-5 HSBP1 UBE2G1 RAB15 PARP1 TMEM258 TRA2B HIP1R ZMPSTE24 SLC35A4 OGA RAI14 CIAO1 ARPP19 ADI1 IQGAP1 PDCL3 SPTAN1 COG1 EXOSC8 L3HYPDH DBI NUF2 USP5 GOLGA3 TBL3 YWHAQ PSME3 CINP EEF1D NSUN5 MCM4 PPP1CB RNASEH2C ANLN COX6B1 H1-2 DCTN5 RPL7 GABARAP ARID1A WRN GOSR1 CHCHD5 IGF2BP2 TXNL1 RPL32 NDUFAF2 RPS3 NDUFB4 LDLRAP1 RBBP4 C1orf50 CDK11B FLII CCDC9 HTATIP2 GABPB1 NUDT3 KIF4A DSTN PHB2 DPP3 ADRM1 DCTN2 SRM MORC2 DDX24 ALDOA IFT27 TOP2A SERPINB1 DCXR YTHDF3 EIF3E PTMA GON7 POLR2E EXOC4 YWHAE DHCR7 CLNS1A UBE2V1 BOLA2 PLIN3 RPA3 LRRC8A IPO7 RFC5 NOP53 MZT2B HIGD1A SLC16A10 IRF2BPL C1orf198 DR1 GTF2I CAPZB MAPK1 MEN1 RPS7 HNRNPF SIRAL2 DPYSL4 GMPPB CTNNB1 BLOC1S2 COG3 CHERP PSMC2 PLIN2 CCDC12 POMK NPM1 FKBP1B NAE1 GGPS1 SMARCAD1 CMPK1 TPR PKP2 UBE2V2 VPS35 RPL37 AUP1 LRRC47 NDUFB1 ADNP TRAFD1 BAG2 SUGT1 PPA1 SPAG7 RPL31 AP1G2 SCAMP1 PMVK PSMB6 KPNB1 PDCD5 SRP9 CSRP2 DYNC1I2 NUB1 PCF11 TPM4 NDUFS5 AHCY DDTL ENO3 PDCD2L SUPT4H1 KDM3A CLINT1 POLR1D PDRG1 PALM MLLT1 CRYZ PSMF1 SNAP23 PABPN1 TIA1 TPD52L2 RPS12 LAMTOR4 ATP13A1 PTBP2 SEC61B DRAP1 FHL3 TJAP1 ATF7IP USP36 TTK PPP1R10 CLIC4 LRRFIP1 OGT NAPRT SNW1 EIF5A MAL2 CCNA2 SYNGR1 RMI2 HNRNPK DOHH EHMT2 KDM4A CNN2 LSM8 RAB3D PGM1 HS1BP3 CSE1L RCE1 PGAM1 ACOX3 EP300 UBE3D CCT6A GMFB ZNRD2 RAB34 ZFPL1 FEN1 H1-3 F8A1 EDF1 EIF3M TOMM34 DEK PHLPP1 KIN NUDT4 VBP1 SLC38A5 IPO4 ARL2 VAMP3 MAP4 MED9 SNX6 SH3GLB1 BAG6 ETF1 RPL26 CARMIL1 INO80C PPP1R12A CCNL2 KIF3B CIAO2B PRPF18 CNEP1R1 ARHGAP19 PSMA3 GTF2F1 WDR62 RPL9 SHKBP1 NOP16 PRKAR1A PTTG1 PEX13 RAN CSNK2A2 TBL1XR1 UROD TOLLIP MPHOSPH8 DCTN4 ENO1 U2AF2 RRP1B TOMM7 DDX54 EEF1E1 GCN1 ECT2 SMC3 SPART PRELID1 RAMAC UBA1 ANKS1A QNG1 GIGYF1 C9orf85 GSTM2 EHMT1 SARNP PTPN12 ACTB EFHD2 TARS3 ATG4B API5 TAX1BP3 KLHL7 HMGA1 IST1 DNPH1 PDCD11 AP2B1 PAK1 JPT1 IPO5 ABCF2 RPL5 UBE4B POLD2 TMEM163 MPDU1 H2BC18 L1TD1 ACLY UBL5 EI24 ADK MPDZ H2AZ2 FDFT1 MCM3 GLMN NDUFA13 UNG UBAP2L SNX5 SFXN2 ALDH9A1 TTC27 SFXN1 LUC7L3 CARS1 OXSR1 CAP1 KPNA1 ECPAS NARS1 STAT5A CMTM6

Column: res-128-1156-s012.xlsx-Online_Table_XIII-Online_Table_XIII_Proteins_encoded_by_CHD_genes_down_regulated_in_NAA15-haploinsufficient_and_deficient_iPS_cells
Genes (6): CREBBP DHCR7 MAP2K2 RPL5 NSD1 RBM8A
